Paper: PMC10733431 (part 2 of 3)
Gene lists read by software from the paper's tables and supplementary files (Rummagene). Names were converted to human gene symbols, whatever the organism studied; row order is not kept.

Column: 41467_2023_44279_MOESM4_ESM.xlsx-S1c-Unnamed_7
Caption: Source Data
Genes (179): RAB32, MYH9, COL3A1, THBS1, FLNB, S100A16, CDK6, GPRC5A, TGFBI, COPS9, CD44, CD63, SELENOM, ATP6V0E1, MGLL, S100A13, SEC61G, TIMP2, TFPI2, TAX1BP3, CKAP4, GADD45A, HIF1A, TRAM1, PXDN, ITGB1, TPM2, MYLK, CD151, TPM3, CAV2, COTL1, SEPTIN11, GTF2H5, DRAP1, LGALS1, ANXA2, CALU, CAVIN1, HSPA5, ADAMTS1, CCL2, COMMD6, TPM4, IFI27L2, MYL9, DYNLT1, FST, CHPF, PFN2, EMP3, ITPRID2, GREM1, DCBLD2, COL1A1, GUK1, ENAH, CLIC4, MYDGF, COL6A2, CALR, LARP6, TUBA1A, GAS6, EPAS1, VIM, AXL, LDHA, COL4A1, TPM1, SPARC, LMNA, ACTN4, FAM107B, ACTG2, KDELR2, TMEM158, COL5A2, TM4SF1, BCAT1, VAMP5, SLC16A3, PERP, THY1, IGFBP3, SPATS2L, PDLIM2, PRSS23, CD59, LY6E, FBN2, RPL22L1, FSTL1, ERRFI1, TIMP1, IGFBP4, BRI3, SRM, TXNIP, IGFBP5, QSOX1, DUSP1, LTBP1, CSRP1, PGK1, ACTN1, CRIM1, CDC42EP3, ADM, MYL12A, MAP1B, SFRP1, TNFRSF12A, POLR2L, CTHRC1, COL4A2, CTAG2, BNIP3, COL1A2, CAMK2N1, DAB2, FLNA, F3, CCND1, SERPINE1, MPC2, ARPC2, SELENOW, IGFBP7, FHL2, TGM2, ARLN, RHOC, SSR3, COL6A3, ACTA2, HSP90B1, CALD1, IL11, PHLDA2, CAV1, SMS, ARHGAP29, PRDX6, FN1, HMGA2, MFGE8, AP1S2, CCDC80, TXNL4A, AP2S1, ACTB, COL6A1, CDKN1A, SH3BGRL3, CCN1, ASPH, TTC3, RTL8C, UBE2J1, EIF4G2, TCEAL9, GLRX, CCN2, MT1E, CD99, C12orf75, LOXL2, RTN4, TUBB6, MT2A, LOX, ANXA5, RND3, AHNAK, FAM3C, TIMP3, BDNF, TAGLN

Column: 41467_2023_44279_MOESM4_ESM.xlsx-S1c-Unnamed_8
Caption: Source Data
Genes (96): RPLP2, CYBA, SYNE2, BRI3BP, RPL27A, SEC61B, ARHGDIB, CD74, HLA-B, FAM107B, VAMP8, SERF2, TPD52, PARP1, UBE2J1, UCP2, LIMD2, GCHFR, HLA-DRA, RPS21, RPL9, EEF1B2, ARPC2, MFNG, COX6C, PTMA, MYC, RPS25, MYCBP2, RPL36AL, TCL1A, NPM3, HMGN3, CD79A, PRKAR2B, OAZ1, ORAI2, ERH, SUSD3, NAP1L1, RPS27A, SMARCB1, CD79B, ID3, MZT1, PABPC1, UBA52, SET, TRA2B, YBX1, RPL35A, RGS13, B2M, RPL41, GINS2, ATP5MG, RPLP0, TCF3, RPS3, RPL8, COMMD6, RPS10, MBD2, RPS3A, MZB1, JCHAIN, FAU, GMFG, PSMB9, RPS6, RPL18A, SMARCA4, QPCT, VPREB3, XBP1, DBI, RPL14, LCP1, TPT1, ISG20, FABP5, SLC44A1, PPIA, RPL28, DHFR, ELF1, RPS13, PEG10, CD52, DUT, PHGDH, RPS23, RPS24, CORO1A, MYBL2, SERP1

Column: 41467_2023_44279_MOESM4_ESM.xlsx-S1c-Unnamed_9
Caption: Source Data
Genes (165): RAB13, B2M, TIMP2, SEC11A, CIBAR1, TPT1, TAGLN, HLA-A, FTH1, RACK1, COL6A3, SQSTM1, COL1A1, CSRP2, GSTM3, ARID5B, COL4A2, LITAF, RAB32, OST4, ATF4, RABAC1, FLNA, SLC25A6, NUPR1, IGFBP6, FSTL1, LGALS3, BEX3, CST3, EEF2, SPARC, MDK, TCEAL4, LTBP1, TPM4, RPL10A, COL1A2, IFITM2, PDLIM2, HCFC1R1, CIRBP, MFGE8, EIF1, FST, CEBPB, TSPO, PFDN5, CDC42EP3, VAMP5, FN1, CLIC4, SLC25A3, ANXA5, EPAS1, TCEAL9, VIM, BTG1, GNG11, BCAT1, ATP5F1A, EIF3E, COL6A1, DUSP1, CALD1, CAV1, SOX4, HIF1A, CCNG1, ADM, MARCKS, JUNB, IGFBP7, COMMD6, CUTA, MYL6, S100A6, THBS1, COL5A2, TRAM1, GPX1, LBH, EID1, MYL9, ACTG1, PDLIM7, EEF1D, RHOBTB3, PHGDH, TPM1, RTL8C, RAB34, ARLN, HLA-C, PERP, DCN, UBA52, EEF1A1, RGCC, GAPDH, ELF1, PXDN, NOP53, CALU, GAS6, TFPI2, CCN1, CD44, PHLDA1, BDNF, FHL2, TIMP1, TXNRD1, BASP1, SELENOM, CCN2, MYLK, ACTA2, GLRX, FTL, NNMT, TPM2, QSOX1, IGFBP4, CTSC, COXFA4, ACTN1, CTHRC1, DAB2, COX4I1, AVPI1, F3, RND3, UBC, CEBPD, TTC3, ATP6V0E1, TGFBI, EIF3F, UQCRB, COL3A1, CLU, IFITM3, CDKN1A, CCNI, ID2, GREM1, RPL3, BNIP3, SH3BGRL3, IGFBP5, CAMK2N1, COL4A1, PAPPA, ADAMTS1, UCHL1, SNRPN, AKAP12, COL6A2, LGALS1, ISG15, IFI27L2, RPS27L, ZFP36L1, FBN2

Column: 41467_2023_44279_MOESM4_ESM.xlsx-S1c-Unnamed_10
Caption: Source Data
Genes (163): PDCD6, HELLS, CNBP, HES1, MRPL9, KRTCAP3, S100A16, SNRPF, GCLM, CBR1, GAL, TPM3, S100P, BPIFA2, LSM5, PCLAF, TPD52, TNFRSF12A, CMSS1, HES4, ID1, LAMTOR5, TIMM8B, RAB32, NMB, NOP56, MAL2, BRI3, ATP1B1, RBM8A, MRPL36, MTDH, GPX2, SNCG, H2AZ1, CHCHD10, NUPR1, HAX1, RANBP1, CCDC85B, CLDN7, SIVA1, HNRNPAB, COMT, NDUFAF8, S100A14, COA6, RBIS, IDI1, IGFBP2, METRN, RSPO3, SLIRP, DUT, ODC1, MRPS21, CXCL8, ARPC1B, CYP1B1, ARPC1A, PTP4A1, GPX1, KTN1, MT1A, DDX10, AQP3, ELOC, PYCR1, AREG, SMIM22, HSBP1, POLR2K, S100A11, TSC22D1, ATP5MC1, SLC39A4, EIF4EBP1, PPDPF, DEK, MRPL12, CENPV, APRT, ASPH, KRT81, NDUFS6, GCHFR, CEBPB, PAPOLA, PFN2, EIF5, NDUFB9, GCSH, STOML2, RPA3, CALM1, SNRPD1, TIMM13, GGCT, PCBD1, SLC25A39, DNAJC15, TFF1, PHLDA1, CRIP1, LY6E, TMC5, SNU13, CKS1B, H4C3, UBE2T, DMKN, PRXL2A, POLR2F, RHOV, AKR1C1, H2AZ2, MYBL2, RNF213, CYCS, ZNF706, CTSL, NME4, GPX3, ITGAE, LSM4, NDUFAB1, SLC39A1, HMGN3, H1-10, TOMM5, RAB5IF, PRELID1, ENSA, MRPL14, MRPL57, SERP1, DBI, HPCAL1, PTGES, COX17, SQLE, JTB, GTF3A, IER3, CYB5A, ANP32E, CRABP2, LTAP1, RPL39L, CD24, ANAPC11, AVPI1, PFDN2, CDKN3, LSM2, MGLL, S100A13, GSTM3, TFDP1, DCTPP1, CENPX, LYAR, KRT86

Column: 41467_2023_44279_MOESM4_ESM.xlsx-S1c-Unnamed_11
Caption: Source Data
Genes (103): GMFG, CHI3L2, PAFAH1B3, TYMS, TMA16, STMN1, MRPL57, TCP1, FRG1, EIF5B, RPL31, EEF1B2, ARHGDIB, CD3D, TMEM258, LSM7, CD3G, NDUFB4, ABRACL, MARCKSL1, DDX1, IGFBP2, PFN1, MRPL20, ADA, LCP1, RPL34, SVIP, NICOL1, APRT, CD99, NDUFB1, POMP, CENPV, RPS26, AIF1, IDH2, RPL24, NAA38, HNRNPM, RPS29, RPS3A, CHCHD2, CORO1A, NDUFS5, PSME1, SNRPF, TXNL4A, TSTD1, HMGB1, RPL15, COX7A2, EIF5A, HINT1, COX6C, RPS7, SNRPE, NUCB2, NDUFA3, PPIA, FAM133B, LCK, COX7C, EIF3F, RPL6, VAMP5, OCIAD2, RPS15, GTF3A, NDUFA12, SRP14, PSMA7, PSMB7, YBX1, SMARCA4, ISG15, ATP5MJ, CMSS1, SIVA1, RPS4Y1, CBX3, GUK1, PSME2, MZT2B, MIF, EIF2S2, NACA, SEPTIN6, GADD45GIP1, PSMB9, GYPC, RPL5, MZB1, RPS27, NUTF2, NOP53, SOX4, RNASEH2B, RPA3, TMSB4X, RPL21, CDK6, LDHB

Column: 41467_2023_44279_MOESM4_ESM.xlsx-S1c-Unnamed_12
Caption: Source Data
Genes (139): PSMB6, MLF2, PRXL2A, HSPE1, TM4SF1, TFPI2, PDCD5, PFN2, ALDH3A1, ANXA2, S100A4, TNFAIP2, RPL22L1, PPP1R14A, TRMT112, GPRC5A, CEBPB, TPI1, RPS4Y1, NQO1, ANXA1, PTGR1, COX6B1, ALDH1A1, DSTN, TMEM256, TXNRD1, KRT81, TAX1BP3, ACTN4, HCFC1R1, NME4, LITAF, FLNB, PFN1, UQCRFS1, TBCB, CLU, SLIRP, GCLM, PCBD1, CENPV, AVPI1, MGST1, APOC1, AOPEP, ELP5, PRSS23, ATP5MC2, GNG11, CD24, NAA38, CYB5A, UGDH, IGFBP4, FTH1, S100A6, AKR1B10, RPS27L, COTL1, AP2B1, TRAM1, CAV1, MRPS12, SNORC, TMEM147, METRN, PEG10, AHNAK, ID3, C19orf33, RAC1, ATP1B1, ELF3, ATP5MC1, PRDX1, AKR1C3, SLC7A5, ID1, C1QBP, RAB34, PLP2, KRT7, TXN, UCP2, SPINT2, RPS16, AKR1C2, ID2, KRT18, ANAPC11, BASP1, UCHL1, PAFAH1B3, PTP4A1, SQSTM1, RNF213, H2AJ, CYP24A1, NDUFA1, TSC22D1, MRPL33, AMIGO2, SAT1, PGD, ABCC3, PDXK, CBR1, TKT, G6PD, IGFBP6, CITED4, ATP6V0E1, S100A10, KRT8, NME1, RPA3, ASPH, SLC25A6, MRPL12, POLR2L, TRAPPC1, SNRPB, RSPO3, SLC3A2, NNMT, CRIP1, COA3, CAMK2N1, FTL, PTMS, GPX2, VMP1, AKR1B1, YWHAE, TMSB4X, DKK1, EIF4G2, POLR2I

Column: 41467_2023_44279_MOESM4_ESM.xlsx-S1c-Unnamed_13
Caption: Source Data
Genes (239): TPI1, NUCKS1, HMGB3, ACTB, MYL12B, POMP, SSB, DCTPP1, GMNN, KPNA2, EZR, PSMA7, SLC25A5, TBCB, DDX18, ETFB, PSMB3, UCHL1, UFD1, MPC1, ATP5PB, PYCR1, ATP5MC3, RANBP1, EID1, COMT, ATP5PO, NDUFB4, TUBB, MARCKSL1, GSTO1, MRPL40, VDAC2, RAN, PRMT1, ANXA2, HLA-C, GINS2, PTTG1, ZC3H15, LMNA, FDPS, UBC, MRPS34, TYMS, LDHA, NAA10, EIF4A1, NDUFA5, PIN4, HSPA5, CUTA, ANP32E, MRPL21, SON, HLA-B, NUCLEOLIN, HNRNPA2B1, SNRPB, SOD1, PKM, MDH2, DDX46, NASP, CCNB1, CTSC, SNRPD1, HLA-A, MCM7, SMC4, RAC1, COX6A1, NDUFB11, PSME1, PRDX2, CALM1, TRA2B, MRPL36, CKB, NDUFV2, CYBA, SRSF2, RBBP7, PCMT1, CACYBP, GLO1, HNRNPDL, HNRNPD, ARPC3, SUB1, FDFT1, SKP1, ALDOA, ABCF1, PSMC3, MRPL12, ENO1, TKT, PGK1, CNBP, ILF2, HSPD1, TPM3, IDI1, PSMB7, ATP5F1B, HSP90AB1, PHB1, DHRS2, SSBP1, SNRPC, TAGLN2, TUBA1A, NDUFS7, ATP5IF1, COPE, BIRC5, CLIC1, CCT8, GHITM, SERBP1, COA6, HSP90B1, RPA3, NMU, NPM1, NOP56, ACAT2, FAM133B, PSMD4, ATP5F1A, MYL12A, RBM8A, GSTM3, PSMB1, KRT19, UBB, TUBA1C, ECI1, FRG1, UQCRFS1, TUBB4B, UROD, ERH, NDUFA12, CDC20, GADD45GIP1, SRSF7, KRT8, SLC25A3, MRPL16, TALDO1, DUT, TCP1, CTSL, MRPL9, CALM2, EPCAM, GCLM, UBE2T, CCT7, JUN, SLC39A1, CBR1, NPM3, CLU, PCNA, SFPQ, NUDC, CSNK2B, TUFM, ISG15, EIF5, SRSF3, PRDX6, NDUFB9, HNRNPM, PSMA4, CYB5B, CPE, HSPA8, FABP5, SRRM1, LDHB, C1QBP, SMARCB1, HSP90AA1, PARK7, DDX21, GADD45A, UBE2L3, TK1, PFDN2, BLVRB, JPT1, EIF1, NDUFAB1, EEF1E1, PSMB6, CCT2, CYC1, PSMD14, PA2G4, COX5A, PRDX1, MYDGF, ATP6V0B, TRMT112, RUVBL2, CCT5, PTGES3, NQO1, CYCS, NME1, LYAR, PSME2, CIB1, SLC3A2, XBP1, CLDN7, CD63, PHGDH, STMN1, CCT3, ANXA1, KRT18, CALR, PSMA5, EIF3I, CCT6A, SARS1, EIF3K, HMGB1, H2AC25, PSMD8, PSMB2, SLIRP, PPA1, TUBA1B

Column: 41467_2023_44279_MOESM4_ESM.xlsx-S1c-Unnamed_14
Caption: Source Data
Genes (146): EIF3J, PPP1R14A, INSIG1, HNRNPM, DNPH1, TMA16, CHCHD10, UFD1, TOMM7, RANBP1, MRPL40, GLUL, UQCRH, PIM1, HBE1, EIF2S2, SSB, KCNH2, GAL, ZC3H15, TOMM5, ATP5F1B, SVIP, ATP5MC3, SET, GATA1, GYPC, HBG2, TFRC, MRPL16, EIF3K, LSM2, NMT1, HSP90AB1, SPATC1L, GTSF1, IFITM1, HBA1, GSTP1, LSM3, FBL, HBG1, PPP2R5C, RAC3, BCAT1, NDUFB2, DDX18, NMU, SMIM30, CSNK2B, UBAC1, COX5B, HK1, DYNC1I2, SARS1, HNRNPD, MPP1, COX7B, NDUFA3, MRPL41, TIMM13, UQCRQ, SCD, UROD, SNRPG, SLC25A1, KRT10, TARS1, NASP, FRG1, YDJC, ECI1, NDUFA1, MPC1, TCP1, ATP5IF1, MRPL20, PA2G4, SDF2L1, ANP32B, MRPS21, CCT8, ATP5MF, LYL1, SACK1A, DHFR, AP2B1, UBE2L3, H1-2, FADS1, EIF4EBP1, PDCD2, GHITM, PDE4DIP, ATP6V1F, PRKCB, SNRPE, SLC39A4, DDIT4, MDH2, PYCR1, ATP5PB, EIF5B, TIMM44, COX5A, ATP5F1E, COXFA4, HBZ, MPC2, AURKAIP1, MRPL21, PSMD14, H4C3, TXNIP, NDUFB9, ATP5PF, ATP5F1D, PRKAR2B, DDX1, ATP5PO, LSM7, PRAME, PPA1, SF3B5, NDUFA5, SERBP1, DDX21, MRPL14, NDUFS5, SRM, H2AC25, SNAP29, G0S2, FAM178B, ABCF1, PAFAH1B3, BEX4, POLR2L, NDUFS7, PHF19, HBA2, YIF1B, ATP5ME, HES6, EEF1E1, BLVRB

Column: 41467_2023_44279_MOESM4_ESM.xlsx-3c-Unnamed_0
Caption: Source Data
Genes (75): CYYR1, DIPK2B, CLDN5, KANK3, USHBP1, AFAP1L1, PRKCH, RAMP2, FSCN1, TMEM88, HECW2, ERG, TDRD10, ETS1, RND1, NOTCH4, SH3BP5, FLT1, CDH5, PPP1R16B, MCAM, LYL1, TM4SF18, THSD1, DYSF, RAPGEF4, SHANK3, ANXA2R, SOX17, VWF, SNRK, ROBO4, TMEM255B, SCARF1, PEAR1, CD93, FZD4, ADCY4, IL3RA, CLEC14A, FLT4, SOX18, RASIP1, RAPGEF5, MYCT1, HLX, ZNF792, APOLD1, SH2D3C, ACVRL1, S1PR1, GPR146, CARD8, TIE1, MCF2L, HSPG2, KDR, RAPGEF3, JCAD, SMAD1, SEMA3G, PLEKHG1, NOS3, EHD4, ARHGAP29, RIPOR1, PTPRB, BCL6B, GIMAP4, ATOH8, HOXD1, PKN3, PLXND1, ADARB1, LYVE1

Column: 41467_2023_44279_MOESM4_ESM.xlsx-3e-TF
Caption: Source Data
Genes (20): NELFA, FOXA2, FOXA1, LEF1, VDR, MLLT1, ZFX, XRN2, FLI1, ETS1, KDM5B, NFKB1, E2F1, AFF1, TAL1, AR, KLF1, MYC, SOX2, NR3C1

Column: 41467_2023_44279_MOESM4_ESM.xlsx-3f-Unnamed_0
Caption: Source Data
Genes (42): TRIM29, JAK2, HLA-DPA1, SUMO1, GBP2, HLA-DRB5, GBP7, IFI30, OAS1, HLA-B, HLA-DQA2, HLA-C, CIITA, TRIM5, IRF3, IRF9, VCAM1, CAMK2D, TRIM14, TRIM22, HLA-DRB1, OAS3, PIAS1, PTAFR, IRF1, HLA-DRA, OAS2, TRIM25, HLA-A, GBP5, HLA-E, IRF6, TRIM21, GBP4, PML, B2M, STAT1, GBP1, TRIM2, PTPN1, TRIM38, HLA-DQA1

Column: 41467_2023_44279_MOESM4_ESM.xlsx-4c-Factor_genes
Caption: Source Data
Genes (354): COG5, BTG1, GNG2, BICDL1, IQGAP2, MBP, DDX17, PARP8, NKTR, PHF21A, PTPRC, PIK3R5, FBXL17, CAB39, PPM1B, PCNX1, ITFG1, TAOK3, SCLT1, TRERF1, ADK, CLASP1, EMB, CDK13, RNF149, ATF7IP2, MDFIC, QTMAN, AAK1, RAP1A, PRKCB, CAMKMT, SYNE2, SOS1, RBM39, MIA2, CDKAL1, PAN3, AKAP9, ADAMTS17, RAD51B, HERC1, FYN, USP15, SLC4A7, TUT4, PHIP, RAB2A, AOAH, SAMSN1, FYB1, DOCK10, MBNL3, CLEC16A, CAST, PLCL2, ARHGAP15, ALCAM, ACSL4, KDM2A, SH3KBP1, STXBP5, PTPRJ, RNF24, RAB8B, FOXN2, SPIDR, ARAP2, LNPEP, DOCK11, RSRC1, DOCK8, XKR6, CEP350, VPS13B, KLF12, KLF6, AMMECR1, UBR2, BACH2, SCFD2, SENP6, AKT3, N4BP2L2, CCND3, ANKH, UTRN, PDE7A, MBNL1, GPCPD1, ZHX2, ARID1B, ST8SIA4, DPYD, KIAA0825, APBB1IP, ARHGAP25, PITPNC1, ZDHHC20, CMIP, NEK7, TMX4, XYLT1, CCNL1, BCL2, SLC39A11, CELF2, TC2N, CDADC1, ANKRD44, SERINC5, BPTF, CEP128, PDE3B, PCED1B, CNOT4, VPS13C, PPP6R3, TOX, SCAPER, ZNF292, USP33, COP1, VTI1A, WNK1, BLTP1, ATM, BBX, TTC17, CFLAR, WIPF1, HELZ, FNBP1, FLI1, USP25, RICTOR, ANKRD28, TRA2A, SAMHD1, SESN1, HP1BP3, PIBF1, IQGAP1, DAB1, THEMIS, DDX5, RAPGEF1, RFX3, FOXP1, SMAP2, ARID2, NCOR1, MLLT3, INTS6, FBXL20, HNRNPA2B1, MARK3, CHST11, PAM, ATP2B1, RBM26, FARS2, SIPA1L1, ERBIN, CAMK2D, ZNF148, TNFAIP8, PIAS1, PRRC2C, PRKCA, RABGAP1L, CLASP2, ZNF407, KMT2C, ARHGAP26, KMT2E, PCM1, MON2, FBXW7, CCDC91, CDC42SE2, BIRC6, FAM107B, UBR5, CAMK1D, SLC16A7, PDCD4, CRADD, ZCCHC7, DYM, COMMD10, AP3B1, INPP4B, ARB2A, MBD5, BABAM2, MGAT5, ANK3, PRKCH, MYO5A, SIK3, UBASH3B, RNF19A, SSH2, ROCK1, MAP4K4, TNIK, CD44, BRAF, R3HDM2, EML4, AGO3, PIP4K2A, SH3BGRL, TTC3, HNRNPDL, CDK6, STK39, PACS1, OSBPL3, MAP3K5, PPP3CA, ANTXR2, TBL1XR1, GPATCH8, MACF1, RNF213, FUT8, ZMYND8, ABCD2, CD96, PTPRA, JAZF1, TENT2, SFMBT2, PTPN4, PPP3CC, TMEM131L, PHC3, MCL1, ELP4, SMYD3, FAF1, KAT6B, RNF115, SMARCA2, ANKRD17, FRYL, PATJ, NCALD, STX8, FKBP5, FOXO1, SP100, RAP1B, CCSER2, NCOA1, CEMIP2, TRPM7, GPAT3, ACAP2, TBC1D5, RETREG1, HNRNPH1, USP47, FBXO11, RESF1, ATRX, EPC1, RASSF3, SUPT3H, SCAF11, TBC1D22A, CYRIB, RIPOR2, DIPK1A, ZBTB20, RBM6, STAG1, SNTB1, ESYT2, CBLB, DIAPH1, EPB41, NCOA3, DENND4A, DENND1B, ZFP36L2, ARFGEF1, MYO9B, RPS6KA3, RFTN1, ZNF609, DOCK2, OGA, ST6GAL1, RBMS1, ZMYM2, PCNX2, TANK, PHACTR2, PICALM, SRPK2, SKAP1, SMG6, JARID2, MYCBP2, TNRC6B, RUNX1, AHCYL2, VPS8, ASH1L, SLCO3A1, CASK, GNB1, ATF7IP, CYTH1, AKAP13, ELF1, ATP2B4, USP34, SLC7A6, SLC7A6OS, BCAS3, LRBA, NCOA2, RSRP1, MCTP2, ASCC3, PPP1R12A, FNDC3A, ARID4B, HERC4, KANSL1, EVL, BTBD9, ATXN1, SMCHD1, DYRK1A, RASA1, EXOC4, STK17B, STK10, NIPBL, ZFAND3, GLCCI1, FOXN3, CEP85L, ATP8A1, PHF3, RIN3, ARHGEF3, NSD1, SND1

Column: 41467_2023_44279_MOESM4_ESM.xlsx-4c-Unnamed_1
Caption: Source Data
Genes (394): FER, RNF24, KCNT2, PLXNA4, TENM3, CPE, FHIP1A, USP25, ADAMTS3, PDE7B, BPTF, SGO2, ZFP36L1, ANKS1B, FTO, ADGRD1, PARVA, PTPN13, CFH, RNF217, PHACTR1, KIAA0825, CDH6, ANXA3, FEZ2, BBS9, NBEA, MYO1D, SRRM2, ZFHX4, STK33, ERBB4, ABCB1, CACHD1, RICTOR, RBFOX1, BCO2, CRIM1, SLC41A2, ALDH1A2, MAML3, ARHGAP18, METTL15, SPATS2L, SH3RF1, KAT6B, BMPR1A, NEDD4L, PLCB1, ARHGAP5, MEDAG, LRRTM3, C11orf58, WT1, DAB1, NEK11, SOS2, HS2ST1, NAV2, SEMA6D, SAMD12, BCAR3, AOPEP, PRKD1, LSAMP, GRIK2, PAPSS2, SLC39A11, ACSS3, PDE4D, PKD2, BCHE, DPP6, PCOLCE2, APBA1, DPP4, CPA4, NELL1, COL8A1, NFIB, CTDSPL, SLIT3, SLC4A4, ANTXR1, MAP2, NTM, SLC44A5, SEMA5A, MACROD2, NINL, EXT1, NLGN1, PTGER3, ATRNL1, TTC28, DLG1, SPIDR, SULF1, XKR6, PPP1R9A, ZNF462, CTIF, VGLL3, ATP2B1, SORBS2, DDAH1, CDK14, ARFGEF3, HIVEP3, ZHX3, FMN2, RBPMS, SLC39A8, HHIP, MAST4, GRIP1, AGAP1, PTPRK, PKHD1L1, TM4SF1, SNCAIP, PLCE1, MYO9A, HMGB1, FIGN, DPYD, PCM1, GYPA, BICC1, SMOC2, MNAT1, TNRC6A, PHLPP2, TBC1D22A, KCTD8, SH3GLB1, EFNA5, COBL, MARK3, NNMT, SND1, FAT3, OGFRL1, TXNRD1, CYSTM1, SCEL, TMTC2, ARHGEF28, AHI1, COL4A5, MAGI3, DIPK1A, PUM3, SLMAP, SIPA1L1, MIPOL1, FRAS1, ST6GAL1, B4GALT6, TANC1, TRPM7, TPM1, BNC2, DRC11, LOXHD1, CNTN4, SRGAP2, PARD3B, COBLL1, IL16, PAWR, DPYS, AKAP9, WWC2, CDH23, COMMD1, POGZ, CALD1, EMB, NEBL, WWOX, KANK1, SLC8A1, SPTAN1, RNLS, LGR4, NTNG1, GPATCH8, CTNNA3, SOX6, OGN, ADGRG6, SPATA6, CDK6, RGL1, KCNH5, FGF1, TBC1D5, DAAM1, PDZD2, FLRT2, CNKSR2, PATJ, RERE, NAV3, CACNB2, CRLS1, ADGRA3, NELL2, NPAS3, KTN1, PTPRZ1, LAMB1, ZBTB7C, CERS6, HIBCH, PRG4, YAP1, DOCK3, FBXL13, COL21A1, SHPRH, TEAD1, SVEP1, EVI5, PROCR, MCTP2, VIPR2, CLEC16A, ANXA8L1, AGBL4, RETREG1, RASSF3, DDX17, FNDC3A, NF1, RRAS2, AMMECR1, GATA6, ELP4, PLCL1, DTNA, GFRA1, PLOD2, CACNA2D3, MEIS2, MEOX2, GLS, WDPCP, GPM6A, FBXL17, TPD52L1, ARHGEF3, MBNL3, ZNF407, IMMP2L, MBP, IQCJ-SCHIP1, PEX5L, PTPRF, ZFPM2, PTPRQ, PCLO, MED13L, ARHGAP32, LRBA, ST3GAL5, MYH10, SGCZ, ZNRF3, PTPRT, DLGAP2, FRMD4B, PDE8B, DSE, ARHGAP6, EXTL3, EHBP1, CALB2, GPHN, L3MBTL4, DYNC2H1, SEMA3C, EDA, PLXNA2, DSCAML1, MPDZ, SUCO, CRADD, ARHGAP44, CMYA5, CELF2, SEMA3D, NEO1, TRA2A, ECPAS, IGF2BP2, KRT19, FBXL2, MEIS1, CCBE1, BICDL1, CDON, WWC1, CXADR, BTBD9, GFPT2, DLG2, DCAF6, NHSL1, GHR, CSGALNACT1, DAPK1, MUC16, KDR, LYPD6, CLIP4, ADAMTS17, SNCA, DIAPH3, BMPR1B, NEK7, HEG1, UBE2E2, MID1, CAMKMT, FHIT, MAN1C1, GXYLT2, MET, ROR2, ZMYM4, FARS2, CAPN2, TENM2, ARAP2, SLIT2, TFPI2, SCFD2, FRMPD4, EZR, GABRB2, ADH1B, TANK, EFEMP1, ROR1, CLIC5, FRY, THSD4, ZNF609, FAM110B, ZC4H2, TNS3, CARMIL1, RIMS1, LAMA4, KCNB1, SENP6, NPNT, PIP5K1B, DOCK4, CPLANE1, IL18, IL6ST, RASSF8, ITGB8, RAB11FIP3, DEPTOR, AOX1, PITPNC1, TCF7L2, LAMB4, NR2F1, RERG, PROS1, MAGI2, ECHDC2, ATP11A, BNC1, LRP2, AKAP6, DPH6, SLC28A3, ITLN1, NFKBIZ, ALOX15, TBCK, VGLL4, CUX1, SHTN1, PLEKHH2, DOCK11, ANKRD33B, MSLN

Column: 41467_2023_44279_MOESM4_ESM.xlsx-4c-Unnamed_2
Caption: Source Data
Genes (339): PRKCA, VEGFA, MED13L, PWWP3B, EXOC4, DRC11, PHF21A, CDH11, SCMH1, RYR2, TTC7A, RBM6, PLEKHA5, TCF12, TTC3, PRKD1, SH3RF3, PPP1R12A, PDE4B, EPB41L4A, DYM, SCFD2, BMPR1B, MACF1, ARHGAP21, ARID4B, PPP1R12B, DENND4C, MUC16, CALB2, GLIS3, EFNA5, AKAP13, TSHZ2, CDK13, GALNT18, SND1, SERINC5, NALF1, HIBADH, ASH1L, DDX17, DCBLD2, ADAMTS17, CARMIL1, STAG1, MEIS1, MAST4, NIPBL, SAMD12, CTDSPL, ADGRA3, SEMA5A, ATP11A, KIF13A, PIEZO2, CASK, FRAS1, GRIP1, ARHGAP6, ZFPM2, PDLIM5, ARMCX4, PDE10A, KIAA0825, UBR3, RBFOX2, ATRX, AGAP1, JAZF1, ECPAS, ESYT2, APPBP2, MLLT10, BLTP1, ADAMTS9, LONRF1, SPATS2L, RALGAPA1, SLC28A3, IGF2BP2, MAP3K1, KIAA1328, PARVA, AKAP9, CPLANE1, SLC24A3, EZR, SH3GLB1, RASSF8, CDK14, ARHGAP32, MCTP2, TJP1, KMT2C, DAB1, GRK3, BPTF, CELF2, ATP2B4, POGZ, NBEA, MYO9A, SCEL, AFF4, CCBE1, AFF1, ATXN2, ROR2, TMEM132C, OXR1, TRA2A, ESR1, FARS2, PDZRN4, ZNF462, RAB11FIP3, TSPAN5, SLMAP, ALDH1A2, SRSF11, ASCC3, USP25, PODXL, NHS, ARHGEF12, TNRC6B, PLSCR4, TFDP2, AOX1, FTO, ATF7IP2, CNOT4, CAPN2, RTN4, RBFOX1, ALDH1A3, NSMCE2, TTC17, BBX, UBR5, COL8A1, KLHL4, CMYA5, HS2ST1, CUX1, AMMECR1, PTCHD4, DAPK1, ZNF608, INVS, SLIT2, ANTXR1, SGO2, NF1, DENND5B, MON2, ZNF609, CEMIP2, DIP2C, THRB, ABI3BP, JMJD1C, NFIA, CDK6, FLRT2, IL16, TRPM7, RNF24, ARID1B, CACNA2D1, AEBP2, MPDZ, CRADD, SUCO, GLI3, BNC2, BAZ2B, PDE8B, PHF3, GRIK2, RNF217, CLDN11, MKLN1, DYRK1A, SRGAP1, PODN, YAP1, NELL2, RABGAP1, CLEC16A, CLDN1, PAMR1, VPS13D, PKD2, TRPS1, ZNF292, ZNF148, NHSL2, ABL1, ANKS1B, GXYLT2, ZNF704, MYO1D, LRMDA, BRAF, MEIS2, PRICKLE1, ZMYM2, DGKH, ZFHX4, ARHGAP44, LSAMP, PPP6R3, RALGPS2, MYH10, GAREM1, GPATCH8, PARD3, ATXN1, METTL15, DAAM1, NPAS3, TCF7L2, COMMD1, STXBP5, ROR1, ANKRD17, CFI, BICC1, PTGIS, SETD5, FOXN3, TRERF1, SLC44A1, NFKBIZ, EXOC6B, FHIP1A, DPYD, KIF21A, SH3PXD2B, SENP6, SGCD, PBX1, ARHGAP28, RBM26, ZNF407, CAMK2D, ARHGAP5, MARK3, PRELID2, ERBIN, SLC41A2, ZBTB7C, NELL1, ADD3, GATA6, BCAR3, ZMYM4, STAT3, HIPK3, TEAD1, RETREG1, EEA1, NINL, CLASP1, COL3A1, ENOX1, CDON, ARHGAP42, ARID5B, TRPC1, BOC, NABP1, SPON1, TBCK, HDAC8, NGF, MAML3, DCAF6, ATRNL1, PTPN13, SMG6, PCM1, PTPRD, KCNT2, RPS6KA3, FAF1, ACSL4, KAT6B, FOXP1, DYNC2H1, WT1, CTNNA1, PTPRF, FMN2, ZC4H2, RICTOR, ZNRF3, BACH2, DTNA, CNTLN, SMYD3, ZHX2, ZCCHC7, PRICKLE2, SRRM2, MAPK8, PAPPA, SEMA3A, SLIT3, BMPR1A, LAMB1, SYNPO2, MCC, LXN, TRPM3, DOCK5, AASS, MAP4K4, NEO1, CGNL1, DIAPH2, PLOD2, VGLL4, FNDC3A, DPYSL3, BTBD9, CDKAL1, MAGI3, MBD5, MID1, SSBP2, ZNF638, LMCD1, SEC31A, USP47, PHLPP1, IGF1R

Column: 41467_2023_44279_MOESM4_ESM.xlsx-4c-Unnamed_3
Caption: Source Data
Genes (369): ARHGAP24, FAM20A, HDAC8, RBPJ, HIBADH, ATG7, SAT1, HNMT, ESR1, SLC35D4, PARP14, LARGE1, AP3B1, RNF13, HRH1, VPS13C, FRMD4A, ARHGAP5, MSR1, ANKH, TENT2, HERC1, ANKUB1, WWP1, HDAC9, MITF, LPP, MTSS1, STAG1, MS4A6A, GAB2, PELI1, AFF3, ABCA9, SNX24, CR1, DIP2B, GNG2, QTMAN, SCN9A, ELF1, RUNX1, PKN2, ELMO1, BACH1, DEPTOR, FLI1, CHKA, SESN1, ITFG1, KCNMA1, VAV3, ABL1, WIPF1, NRP1, TBC1D4, ZFHX3, STON2, EPSTI1, PAN3, ST8SIA4, CAB39, MS4A4E, COP1, TET2, SIGLEC1, OSBPL1A, ADAP2, BCAR3, VSIG4, CHN2, CPVL, TBC1D22A, NSMCE2, AUTS2, DAB2, PDE4D, FCHSD2, ATM, MAN1A1, SDCCAG8, NBEA, LRRC4C, TBC1D5, ANKS1A, DNM1, ZMYM2, SHTN1, ABCA6, PFKFB3, GNAQ, DYRK1A, SPIDR, LGMN, HP1BP3, PDCD4, ITGA9, RB1, GRK3, THRB, SMARCA2, MFHAS1, LYVE1, SNX2, TMCC1, FBXL20, NLK, NCOA7, DOCK8, SLC38A6, AFF4, ARHGAP22, ZFP36L1, RNF150, EDA, MANBA, JAK2, DTNA, HELZ, AGFG1, RREB1, SLC1A3, COG5, OSBPL3, PLEK, MYO9B, SRGAP1, TMEM117, HNRNPH1, XKR6, PIAS1, TAOK3, MRC1, CENPP, SNCA, FAM13A, ITSN2, MYO5A, CNTLN, CLASP2, SRRM2, RGL1, WDR70, SNX13, CTTNBP2, FMN1, DENND4C, CMKLR1, RNASE1, ATP8B4, PHIP, RAPH1, APBA1, CCDC91, SLC4A7, CSGALNACT1, EYA2, ACYP2, FKBP5, TLE4, PICALM, PIK3R5, TNS3, RIN2, FPR3, CPQ, SYK, TBXAS1, RSRC1, AAK1, CTSC, SLCO2B1, SCAF11, MLLT10, ABCC5, SH3RF1, TSHR, LRMDA, USP15, FCGRT, CD36, GRB2, BCAT1, ROCK1, MAP3K5, GABRB2, FOXN3, COLEC12, MS4A4A, WDFY2, AFF1, TNFAIP2, RAB31, TPK1, CEP350, MCTP1, CARMIL1, FHIT, SLC25A13, CD163L1, CDC42SE2, SND1, MAMDC2, SON, EPB41L3, BAZ2B, NIPBL, SLC40A1, GOLGA4, SELENOP, DNAAF9, MED13L, DISC1, NPAS3, ST6GAL1, ACAP2, PHACTR1, IQGAP2, NRIP1, TNFAIP8, DOCK2, CERS6, AP2A2, IGF1, CTSB, SNX29, FNBP1, HSD17B4, KHDRBS2, PARP8, OGFRL1, AOAH, PDGFC, ABI2, EVI5, ARHGAP25, CTDSPL, CYTH1, SKAP2, IDH1, DAPK1, ZNF280D, EXOC6B, GSAP, MGAT1, PLCL2, LPAR6, TRPS1, MERTK, STK17B, PDE4B, TUT4, BMP2K, CABLES1, SESN3, CPED1, FER, LPAR1, SLC22A23, F13A1, SNX9, NCOA1, KLF7, SNX6, TPM1, SPATS2L, ELF2, FOXO3, WDFY3, NPL, RNF213, IQGAP1, NR3C2, ZEB2, RESF1, SLC9A9, CPM, JARID2, ZNF609, SNCAIP, ARHGAP18, RTN1, SGMS1, SOS2, SH3BGRL, MEF2C, VPS8, MGAT5, CTSS, TCF12, OXR1, CAT, FBXO11, MAN1C1, RBM47, ZNF117, FAM110B, GAS7, LARP4, ZDHHC14, ATF7IP, RIN3, SHOC1, SERINC5, CCDC88A, FNDC3A, COMMD10, NCOA2, EPS8, EMB, APPL2, FYB1, LDLRAD4, RBM26, DSCAML1, RNF130, SH3BP5, PEAK1, PPM1L, SAMSN1, PID1, EPS15, ARID2, FRMD4B, ITM2B, ARHGAP6, ITPR2, ERBIN, PSD3, CPNE8, TET3, CFLAR, CYRIB, STARD13, PPP3CA, RERE, MEF2A, NAV2, ATXN1, DENND1A, UBASH3B, ME1, TFEC, FCHO2, PDK4, CD163, KYNU, ITSN1, QKI, EEF2K, SRGAP2, ASAP1, RBMS1, NRP2, SMAP2, ABCA1, CCDC141, DOCK11, KCNQ1, TTN, PER3, PRKN, FGF13, SPRED1, PTPRJ, SFMBT2, AKAP13, SUMF1, ZSWIM6

Column: 41467_2023_44279_MOESM4_ESM.xlsx-4c-Unnamed_4
Caption: Source Data
Genes (315): ATP1A2, PPP1R12B, PAWR, CYP7B1, CLMN, FOXN2, BLTP1, FGF1, ADGRF5, MSRB3, NEXN, CD36, ROBO1, ADIRF, SH3BGRL, NPY1R, ZBTB16, NHS, DSTN, SOX5, CCDC102B, ADGRL2, CRIM1, AKAP6, RYR2, RBMS3, ARHGAP42, MACROD2, CDH6, GPC6, AKAP12, NFIB, RPL27A, EPS8, IGFBP7, MAMDC2, DOCK8, TBC1D1, ID4, LHFPL6, DTNA, PARVA, UTRN, IL1RAPL1, NRP1, DMD, ROCK1, FRY, GNAI1, SPARC, FHL1, ZEB2, ZBTB7C, APOE, LMO4, LTBP1, PDE5A, FILIP1L, APBB2, CD44, WDFY3, ARHGAP15, RAPH1, KCNAB1, UBE2E2, PLCL1, STK39, CLSTN2, JAK2, ASAP1, FCHSD2, NMD3, PTK2, CPE, PDE3A, MAP1B, PRKG1, EBF1, GAREM1, AKT3, MARK1, BCAS3, ZFHX3, CLASP2, THRB, COL6A3, COL6A2, PICALM, ACTB, CACNA1C, PBX3, ATXN1, LPP, MBD5, CBR4, LUC7L3, MAP3K20, SPARCL1, ARHGAP6, TNS1, BMPR1A, MRTFB, ZNF638, VCL, SHISA6, ANKS1B, RASAL2, RABGAP1, GRK5, SLC39A11, CACNA2D1, ARID1B, RCAN2, COL4A5, DOCK10, MEF2C, PALLD, SEMA6D, THSD7B, C11orf58, SYN3, RBFOX2, ADAMTS5, CAV2, MGLL, COL25A1, TSC22D1, NR3C2, KTN1, SAA1, NR4A1, FAM110B, PPP1R12A, MAML3, GUCY1A1, CACNB2, MYH11, RBPMS, MYO1D, SCMH1, RERG, ZNF704, TPM1, ARID5B, SNTB1, YAP1, ANGPTL1, POSTN, HBB, LGR4, NBEAL1, WDFY2, SYNPO2, MOB3B, MIPOL1, ACTA2, RB1, PTEN, MAML2, AEBP2, ANK3, CERS6, C1QTNF7, PEAK1, UGGT2, SPECC1, PALM2AKAP2, SUPT3H, PPARG, ETV6, ESR1, NTRK3, SYNE2, ABI2, ARHGAP32, ROCK2, FERMT2, RGS5, NID1, SLCO3A1, SDK1, TIMP3, C2CD2, ARMCX4, CALD1, PIP5K1B, HSDL2, ANGPT1, ACSS3, SDC2, SIPA1L1, SH3RF3, SOS2, MT2A, HIP1, VIM, COL14A1, SORBS2, GLCCI1, CDC42BPA, IQCJ-SCHIP1, POGZ, ARHGAP10, RAPGEF2, UBR3, CTSC, TMEM117, ANK2, CHSY3, CMSS1, MT1E, TMEM131L, CDH20, ADGRL3, ADAMTS12, SLC38A2, LMOD1, DYNC1I1, TNIK, ITGB1, AFF3, MFHAS1, AGAP1, PGM5, KALRN, LMO3, PTPRG, SENP6, SLIT3, ARHGEF12, CPM, MAPK10, CCDC3, EDA, PDE1C, DLC1, KLHL29, VPS13D, LARGE1, PTPRK, SHPRH, ESYT2, ANGPTL4, COL3A1, LONRF1, PDE1A, KCNMA1, RPL32, FIGN, PTBP2, PHLDB2, CPED1, CNTN4, COL6A1, CTNNA3, COL21A1, LRRTM3, COL1A2, MKLN1, A2M, MAP2, PRRX1, DDAH1, SH3KBP1, FRMD4A, DGKH, SH3RF1, SETBP1, CRISPLD2, TNRC6A, SPRED1, ITGA7, COL5A2, IMMP2L, GFRA1, SSBP2, DLG2, PDZRN3, TCF7L1, SORBS1, AOPEP, IGFBP5, KIF13A, COL4A1, NLGN1, COL4A2, EBF2, C1QB, PPP3CC, SLC8A1, PPM1L, QTMAN, KLF12, ANTXR1, AMOTL1, ITIH5, PRKCA, TBCK, PLCE1, SEMA5A, NCALD, NTRK2, PELI1, NPNT, TIPARP, SOX6, RUNX1T1, ADGRB3, FABP4, UNC5C, INPP4B, RGS6, LGALS1, PARD3, ITGA1

Column: 41467_2023_44279_MOESM4_ESM.xlsx-4c-Unnamed_5
Caption: Source Data
Genes (282): LTBP1, TGFBR3, IL6ST, VCAN, SH3D19, NEK11, ANTXR2, STAG1, LTBP4, CCDC80, PBX3, TTC3, DLC1, INVS, SCN7A, GAS7, RNF115, STK3, DIP2C, RUFY3, RAP1B, SPTBN1, NAV1, GPC6, ABCA8, ADD3, TMTC1, CFD, COL6A1, FYN, COL1A2, FERMT2, NOVA1, PAM, KANK1, AGL, KLF12, SHISA6, DDR2, SLC44A1, DNM1, FBXL13, GFPT2, SRPK2, ADAMTS5, INTS6, EHBP1, EBF2, CPQ, TWIST2, ERRFI1, PCDH7, EPB41L2, ANXA2, VPS13D, SDC2, VPS13B, PSD3, PTPRD, SLIT2, KAZN, DSCAML1, ABCA10, TENM4, SGCD, ARB2A, DCLK1, AKAP13, TTC28, PHLPP1, PAMR1, ABI3BP, LUM, SH3RF3, FGF14, PLEKHA5, MMP16, STK39, COL6A2, ADAMTSL1, RBFOX2, CCDC39, TSHZ2, DENND2A, SETBP1, CACNA1C, AGAP1, MYO9A, FAT4, TPST1, ZNF638, RHOBTB3, CACNA2D3, PRKCE, MLLT3, RUNX1T1, HMCN1, EEA1, AUTS2, SMG6, EPB41L3, CLDN11, SYNE1, DOCK4, CAMK1D, EBF1, SRGAP1, MRTFA, FLRT2, WWOX, ZEB1, LAMC1, ABL1, PRRX1, NCOA2, GALNT17, STXBP6, C7, GSN, FREM1, TRERF1, FAT3, PTPRA, ZFPM2, SEMA3C, MAPK10, ECPAS, MAN1C1, LVRN, SDK1, EGFR, SDCCAG8, CLMP, IGFBP6, PTPRG, BICC1, ESR1, ABCA6, KCNIP4, PRSS23, CD44, PIK3R1, DHRS3, MFAP5, NTM, HNRNPDL, PTPRS, PARD3B, DST, LRRC4C, FGF7, GLRX, NGF, TNFAIP2, LRFN5, FER, FSTL1, GREB1L, PLAGL1, MYOF, ANTXR1, ARHGAP21, DPYSL3, PRRC2C, LRP1, ALDH1A3, ADAMTSL3, ROBO1, ACYP2, COL12A1, DCN, NCAM2, APPL2, FBXL2, PCNX2, PALLD, TNXB, CNTN4, PODN, CCNY, ZHX3, PBX1, GULP1, CC2D2A, FBLN5, CRISPLD2, DYNC2H1, CPED1, CD34, ABCA9, SQSTM1, TIPARP, RORA, FBXL7, ZNF280D, BBS9, RAP1A, UGGT2, MEDAG, ARHGAP10, BMPR1A, RBMS1, VGLL3, UNC5C, NAV3, STXBP5, UPP2, C1orf21, PLXDC2, AHI1, TTC7A, LPAR1, ADGRD1, ZFHX4, CD55, HERC4, CNTLN, TRIO, CLASP2, VEGFA, NHSL1, NAALADL2, UST, CBLB, HSPG2, KLHL29, DLG2, SNX9, SNED1, CCDC102B, SESTD1, FBN1, LAMA2, PTGIS, CARMIL1, PROCR, COL5A2, ZBTB20, JAZF1, HP1BP3, CREB5, NCOA1, ST3GAL5, GRK5, IGFBP5, DLGAP2, NEGR1, C1S, FRMD6, ADAMTS16, SMOC2, PRKCA, SLC24A3, NID1, CDK13, EYA2, SVIL, TRPM7, PRICKLE1, ARHGAP42, PID1, SEC31A, TFPI, ADK, CHD9, ARHGAP20, COL1A1, COL14A1, CBR4, CHL1, ROR1, FBLN1, COL6A3, TRPC1, SH3PXD2B, SMURF2, TPRG1, MME, ROBO2, RAB8B, COL3A1, JUN
